Source: Rummagene, which extracts columns of genes from supplementary tables. Genes are given as human symbols even where the study used another organism, and not in the table's order.

Genes (1134): SFXN2, NXF1, ABCA6, MYBL1, MYO7A, DCBLD2, PHLDB1, OFD1, GBF1, RPGR, PON2, PRKAG2, MLLT3, DOCK3, EPHA5, UACA, APH1B, RPL37, ZNF565, DRG1, UBE3A, SIRT1, MYO10, PLXNA4, KLRF1, WDR48, MTCP1, PCBP2, LRRK2, DCAF1, FES, CCDC80, H2BC8, DSCAM, ZER1, FGFR1OP2, RUNX2, HK2, PTMA, DUOX1, NEDD9, AGGF1, NQO2, MGAT5, CDKN1C, FREM1, PDLIM3, CBFA2T2, SH3GL1, DTNA, CACYBP, NUBPL, TUBA1A, CDHR3, LCA5, CAPS2, DNAH9, SMOC2, EGLN3, CNN3, ZPBP, FRK, COBLL1, LRMDA, ELF2, SDK2, UNC80, CNTLN, KAZN, PURG, SMAD2, PNPLA3, PALS2, ADAMTS18, TNFRSF13B, PPP1R9A, SHROOM3, CWC25, STK17A, MLLT10, ARL3, IL3RA, ADAM12, FLVCR2, CCNH, DLGAP2, CHRNA3, STAC2, VPS4B, BTF3L4, HNRNPK, CYLD, GRB10, RASSF3, MEGF11, GALNT7, DGCR8, JUND, FHIP1A, SNAP25, NAV1, TMEM163, RAB8B, APC, MCOLN1, SHTN1, COX5B, GNE, TENM3, DDIT4, EYS, RP1, DRC2, CRTAM, REL, SLC7A11, NREP, TUFM, CHIC1, HNRNPH1, SPTBN1, HLA-B, IRF2BP2, C1GALT1, DDHD1, ACAD10, MAP3K8, EVA1C, IL7, SASH1, ISM1, HRH1, TAGLN3, UQCRH, CNGA1, AKAP11, MERTK, ARAP2, SYNCRIP, PDZD2, ABCC3, NR3C2, ATP10D, KLHL13, TPST2, MAN2B2, TOP6BL, FLT1, CHMP2B, KCTD9, UBXN8, ADGRG2, CABLES1, FAM184B, GABRB2, ZFHX4, HSPA4, VPS51, SPOCK2, ADGRV1, ZDHHC21, CERS4, CLASRP, PREX2, PFKP, STAG3, PHF8, RHOB, ESD, BTG2, RPL11, CLIP4, PPP1R10, FOXO1, CAPRIN2, MTA1, TRIM5, ABHD3, RFC3, BACH2, CREB5, ZNF124, PCDH17, DNAJC2, DDRGK1, RPL23A, BASP1, ZNF26, PFKFB3, RPS6, COL25A1, NRIP1, PNRC1, AUTS2, SEC11A, MICU3, TOP2B, NABP1, ACTN2, WIF1, FOSL2, BCL2L1, UBE2D2, ABHD17B, SRSF7, LZTFL1, HGD, DDX3X, DNAH7, ITGA8, ADAM11, L3MBTL4, DSN1, DCDC1, RRP12, NR6A1, MARCHF7, XRRA1, LITAF, SEC23IP, ZFP36, UNC79, ABHD18, NAB1, CWF19L1, TMTC2, IFNGR2, ARHGDIB, RB1, ID1, ITM2B, LNX2, MTHFD1, CDK19, TMC6, CDK6, N4BP2, TGFB2, GULP1, ADCY2, ACSL4, HSP90AB1, GABRA3, SLC12A5, CHN1, CPSF6, PLSCR1, LENG8, NOP58, TMEM233, SLC12A7, PKP1, TMEM184B, STRA6, SH3GL2, ADGRB3, PEX6, RETREG3, MCC, CTNND2, ZNF790, CNKSR2, RASGRP1, GOLM2, RCN3, TMEM132C, ANKRD45, DPP6, MON2, LSM12, ARHGEF12, ESR1, DNM1, RIMS1, ZKSCAN1, TTC38, MATN2, SLC3A1, HSPB1, RCVRN, RPS4X, CD47, TRAP1, SH3YL1, ARHGAP10, AFF1, ATAD5, FAM13A, EPHA4, CLMB, PPP1CB, LRP4, OSBPL5, PTPRN2, FBN1, HDAC7, PRKG1, STOX2, RNF213, LMO4, DGKG, DNAJA1, BHLHE41, MTUS2, CRLF3, MEMO1, CEP68, WDFY1, ZNF611, TMEM154, CARMIL1, ZNF133, XKR9, SIAH1, ALK, ALKBH5, ABCB1, GART, TPD52L1, FAM222B, PPP2R5E, PRKAB2, SLC25A21, TRIOBP, MTCH1, CCDC50, PSAP, PGM5, CALB2, TSC22D2, ERBIN, USP45, HMG20A, BUB3, DENND4B, TAPT1, AFDN, PRNP, ARHGAP6, RAB14, SON, CCDC60, HSD17B7, PDE10A, GPR12, GEM, PFKFB4, KLHL22, ARHGAP17, PRTG, LSAMP, EFCAB13, PIK3R1, DUSP1, DOK6, SGTB, PLOD2, GRAMD1B, ZNF142, MEIS1, CYFIP2, GLRB, TRMO, ADGRB1, AIPL1, SVIL, AOPEP, SYCP3, RBP3, EXOC6, DDAH1, ANGEL2, SEPTIN7, CST3, ADAM28, SMAD5, POC1B, TENM1, HIF1A, LHPP, RBMS2, SPRED2, PSMB2, SKI, ELOVL5, NPLOC4, RPL35A, SCG5, SREBF1, SYAP1, DNMT1, AMZ2, BHLHE40, IL10RB, PLPP7, RPS19, MSI2, TRA2B, DCAKD, DISC1, KCNQ5, SETBP1, MGARP, PLCL1, SCRT1, NPL, TNRC6C, CTNNA2, PIP4K2A, PURA, RBM23, SLC38A2, KCNIP2, GNB1, CPED1, CNGB1, PANK3, APOD, ARHGEF10L, WWP2, KLHL2, PLXNC1, RABAC1, PRKCB, HMCN1, BSG, TMEM41B, BTBD10, SLC4A8, MGRN1, RAB1A, RPLP2, LRCH1, PDE4B, TSPAN7, ROM1, DNAH14, TMEM38A, TUBB4B, PHLPP1, RAPGEFL1, ADAMTS2, BTD, ASIC2, NBR1, AXL, MEGF9, DPP8, STX2, SNRPA, CRIM1, PKN1, MAP3K7, SORL1, KIRREL1, DHX15, COG5, SCN7A, AKNA, SCN3B, GATAD2B, RSRC1, KCNK12, PIK3IP1, ATF6B, PLRG1, LENG9, CAV1, EYA2, TF, RAP1GAP2, FLYWCH1, ZNF385D, OXR1, GRIA1, NCOA3, BOC, CNGB3, EML6, HSPA1A, MOCOS, MARCHF3, RCN1, RPS14, C14orf132, CLU, UBE2J1, CTSA, SESN3, CD46, LTBP1, RPS25, APOO, NOSIP, EIF4G2, SH3PXD2A, ANGPT2, CCDC18, ASPSCR1, EPHA6, ANKRD37, PAFAH1B2, PPP1R37, TNS3, TRIP4, AGBL4, HSPA5, PACS2, TAFA2, NRSN1, ESRRG, LRTM1, CRY1, STAM, NUCB1, RER1, JUN, DACH1, SOX6, B2M, ARHGEF2, ZMAT1, IL2RB, MEIS3, SFSWAP, SRSF5, A2M, OSBPL8, PPM1K, CASP8, HNRNPDL, LYPD6, TPST1, ZBTB18, DENND1B, EEF1A1, BCAT1, DPP7, IER5, PHF24, HSP90B1, SLC38A1, STIM2, RPS24, MFHAS1, SC5D, UBB, HBP1, ASB14, TM6SF1, PRRX2, AP2A2, AFTPH, SNTG2, SLC35D1, MRPS5, IGF1R, BNIP3, ZSWIM8, SLC4A7, CACNA1E, NCKAP5, SAT1, P2RY10, NCKAP1, H3-3A, LRRTM4, FBN2, ATP5F1E, ABLIM3, FLRT2, SARAF, RASD1, NALF1, COL16A1, PDE6G, CMYA5, CXCR4, SUPT3H, PPARGC1B, DDB1, CDK18, CDH12, CEP112, ADCY9, ZFP36L2, NBDY, KLRB1, CALD1, GTF2F2, CXXC4, DHCR24, BCLAF1, NR4A2, SLC25A42, TOB1, DIO2, BCL6, NEGR1, KIF16B, PRKRIP1, BCL2, COL11A1, TCF4, CHL1, SLC16A4, ANGPTL1, HDAC9, GNPTG, SPRED1, CCDC13, TRAT1, MTCL1, RALY, SYNC, TIMP3, MOXD1, PTPRZ1, PJA2, HSPH1, PPM1L, PDE4A, PHYHD1, VEGFA, FN1, THSD7A, BTG1, PLCG2, GRIN3A, ATF4, LONP2, TMX4, TAB1, ZCCHC2, ZNF467, ADAM23, ITGA4, PCDH9, MYEF2, MALT1, FTH1, TANC1, NRL, NEU3, MBOAT2, KCNJ2, PTGR1, NRCAM, ZNF532, SUCLA2, CCS, IFTAP, PPP1R12B, VAMP1, AP2A1, NAIP, KCNH7, TMEM80, CACNA2D1, CECR2, TRAF5, ZNF804A, CFAP69, CD83, TNFRSF14, FAM114A1, GATAD2A, IRF2, EPHA7, PLEKHG1, B3GLCT, SARM1, DBI, PLEKHA6, MAP4K3, NRG3, SLC39A10, SEMA4D, MAGED1, TNC, SLC38A11, SAT2, RPL14, USP36, PDC, AKAP19, BCAP29, FBXW5, ANXA11, PBX3, GPR149, NIPAL2, FAM149B1, FAS, EIF2S2, PCGF5, ADGRL2, GRID2, HLA-DRB1, SLC35G2, TNS1, BEX1, COLEC12, FOXK2, PPP1R21, HNRNPH3, EIF4E, HS3ST4, RNF145, ADAMTS17, SRC, CPEB3, FBXO28, HS6ST1, ZNF335, PIGB, SNCB, KIF5C, LINGO2, RHOBTB1, TPT1, ELP5, PTPRG, DENND5B, RGS7, UQCRB, UBE2O, MORF4L2, COL27A1, ZCCHC17, FN3K, KCNIP4, STARD4, NAT16, DNAJB1, GCLC, SRGN, NUDT3, KCNC2, RNF217, RAPGEF2, ZNF7, GOLGA8B, ADAMTS7, MPHOSPH10, POLE2, OXCT1, IDI1, STK39, OTOGL, ITGAL, BICD1, CAMK1D, CTTNBP2, CPXM2, SIPA1L2, MPPED2, CNTNAP2, SEZ6, PLPPR4, SCAF8, KIF13A, MGP, CD164, SCARB1, COX19, TANGO2, SYT11, WDR86, COX11, SEM1, PLPP5, RASGRF2, CYP7B1, CSNK2A1, GSTO2, WASHC4, LYPLAL1, ANK2, RPL19, PLSCR4, RPL32, NPRL3, RAP1GAP, ARID1A, MAOB, YPEL5, ILKAP, CHST15, KLHDC10, NUP85, PTPRD, MAN1A1, ZNF274, WSCD2, IQCJ-SCHIP1, E2F3, PLXDC2, JUNB, MFAP3L, DPY19L1, SAG, IRAG2, HSPA8, TOMM7, PITPNM3, C8orf34, STRBP, CA2, IDS, RPL28, FZD3, NHSL1, RBM4B, HLA-DRA, LRRFIP1, ADARB1, SLIT2, NRG1, CPEB2, DCLK2, ALOX5, SH3BGRL, PDE9A, CP, NPIPB11, GPC5, ARRDC3, RALGAPA2, TOMM40, SCD, ADAM9, SMIM14, ABLIM2, DAPK1, PDPR, MAP3K1, MARCHF6, RANBP9, CLMN, LCP1, ARID2, GAB1, NAMPT, PRP4K, HYCC1, CAMK4, RPL34, KDM3B, RPH3AL, FIG4, EPB41L5, FAIM2, RAC1, ERI2, DOCK2, RHEX, LIMK2, CADM1, RPS27A, MACF1, WBP4, HLA-F, MYO1C, USP4, NRG4, APBB2, CEMIP, UBE2B, RNH1, CYCS, APOE, KIF3B, UBTD2, GRK3, GRIK1, FYN, BCAS2, TBC1D4, RALA, BEAN1, SPECC1, NCBP2, TRIM38, COL19A1, MAP1B, BCAT2, ASRGL1, POU6F2, SSX2IP, BMPR2, MYO9B, ACKR1, RPL37A, PAK4, YTHDC1, MAST4, SNX21, SGCD, LDB2, PAM, ZFYVE28, KDM3A, AHCYL1, ZFP14, NAT9, FAM184A, SERINC1, ZNF608, MED12L, RHOT2, PRIM2, SYT1, SUSD4, TGS1, KDM4A, ZNF397, CABP1, SLC4A10, ABCA10, KCNIP1, BTRC, NOL9, TSPAN9, PAPSS1, RDH8, RBPMS, GNAT1, MAST1, CDC27, CLK1, LGR6, PRPH2, BIRC3, LNPEP, ATP5MG, NDUFB5, SUFU, HUNK, PLA2G6, HMGCS1, UBE2G1, CC2D2B, C1QTNF7, CSMD3, VPS37B, FAT4, IER2, SMURF2, CAAP1, HSP90AA1, AP1AR, EPHA3, PLCH2, LPIN1, DUSP2, RHO, RPL8, SAMD12, PARM1, SHISA5, ABCA8, ELAPOR2, DHRS7B, NME3, TMEM156, RHBDL2, CREM, SLC35F4, HSPD1, SLC25A36, H2BC5, CLVS2, SPAG16, NFE2L3, SLC2A3, CDH20, SDK1, FTL, RAB11FIP2, LRP1B, MARCHF1, PEAK1, EFR3A, ZFP36L1, PDE4D, HTRA1, SPP1, AHCYL2, RMDN1, ALDOC, PACRG, ITCH, BNIP3L, FDFT1, PDE8A, PRKCA, PLCH1, PSD3, PDE7B, CRYBG1, PELI1, AP3M1, UBC, NUDT19, ANKS1B, RHBDL3, ASAP1, CLDN11, MEF2C, EIF4ENIF1, BZW1, MCL1, TTR, SSBP2, GPM6A, ASXL1, HPS5, PHACTR2, SLIRP, SH2D3C, DYNC1I1, MED27, ERMARD, TMC7, MSH2, TCF7, TRIB2, HSPA1B, SQLE, ZBTB46, ANGPT1, GPR153, TRPC6, RPS9, GABRG2, MAPK1, PAX5, MAMDC2, SMURF1, PFDN1, PKD2L1, VAV3, JAKMIP2, JCAD, LY9, PRKD3, CYRIA, PTPN14, RPL10A, ATRNL1, SLC24A3, PPL, PDCD4, DMD, SESN1, SQSTM1, CNTNAP5, RRAS2, ZNF331, KCNA2, MBTPS1, IL18R1, BANP, FRMD5, MAK, COXFA4L3, WIPI1, LDLRAP1, USP54, STXBP5L, EFTUD2, C19orf25, UPB1, KCNJ3, LDLRAD4, TMEM200A, AQP4, GHR, APBA2, SLC30A5, ZEB2, FIGN, ZBED4, IGFBP7, AP1S2, ZSCAN18, VWC2, CADM3, LAMC1, RCAN2, TMEM267, SLC7A5, PDE6A, PPM1B, RPS15, TLE1, NDNF, PLCXD2, YJU2B, COX6C, HES1, NACA, ENOSF1, PHF12, VAV1, NAPA, SSBP3, DPP4, NDUFC1, ERO1A, ZNF251, CHCHD10, HIRA, GRK5, PTPRK, KLF7, TTC7A, CAB39L, SMG6, RPS8, HK1, RPS11, PPP4R4, IRS2, USO1, ZNF420, DCAF16, THY1, BCO2, PCBD2, ABCB8, KCNQ1, SLCO4A1
Column: mmc2.xlsx-ST1G_sNucSeq_pseudobulk_DE-Unnamed_8
Caption: AMD (iAMD/AREDS3), and both types of advanced stages, GA and NEO AMD (Figure 1A; **Table S1**)  Table S1. Summary statistics, related to STAR Methods and Table 1

Genes (673): INSC, LRRC2, COL3A1, FHL5, ETS1, KIAA1755, SVEP1, PDE3A, ANK1, EDIL3, FAM163A, CCL4, DNER, KCNMA1, CHN2, CPA6, ANXA2, MS4A6A, COL21A1, CXCL3, MYH3, LDLRAD4, PRKAG2, ETS2, CHST11, STAB1, ALOX5, SLC24A2, FOSB, SEMA3B, OTOGL, TNNI2, AKAP6, PDLIM3, MRC1, BTNL9, HMOX1, PCDH9, CD86, ATP2A1, LRP8, JAKMIP2, PMEL, ZNF385C, CYCS, ADGRB3, PDE1C, PDK4, FRMD3, ADAM28, ENPP2, SCARA5, BCL11A, TPM4, FRMPD4, TRHDE, LRP2, SH3RF3, ACSL4, BICC1, KCNE1, PEX5L, CRYAB, MEF2C, PDE10A, EDA, RAB31, XKR4, NIBAN1, ABCB5, FILIP1, ANKRD1, CKM, RAPGEF5, LMNTD1, FLVCR2, FBN1, NOS3, FBXO40, RBMS3, IL1RAP, NRXN1, LMOD2, TCAP, IL7R, LDB3, LILRB2, CTNNA3, DTHD1, CDH18, SLC26A7, GHR, RNF144B, PHLDB2, ADCY2, SAMD3, SLCO1C1, GSN, SYNPO2, ZNF804B, PALMD, PAX2, DCN, NUAK1, TMEM131L, BCL11B, NEK10, HPGD, TNNC1, KCNQ5, KYNU, TLL1, SAMD4A, PHACTR2, STAT4, GEM, GFAP, IGFBP5, RAMP3, CXCL10, ASB11, GPR158, HHLA2, TNC, EIF4A3, SLCO5A1, CTXND1, AREG, SGCG, DGKB, CRIM1, FHL2, COL6A2, CASQ2, ELL2, SRL, EYA4, NNMT, IQSEC3, HS3ST3A1, LRRTM4, CLIC6, CTSB, NETO1, PTPRC, MYOM1, MYOZ2, WFDC1, ENOX1, CD74, FMN2, PTPRZ1, CABLES1, CALCRL, ITGB8, NRAP, MCTP2, MGP, IGLL5, ABCB11, CHI3L1, PDGFD, F13A1, PAPPA2, PDE4DIP, BEST3, SH3BP5, ACSL1, ELMO1, H2AC6, SETBP1, TBXAS1, CYP4X1, ARPP21, RBM24, SYNPR, CSF2RA, BAALC, RUNX1, GRB14, TNNT3, PID1, STC1, SAMSN1, NRP2, CD38, ADAP2, IL1RAPL2, CSF3, PLAUR, DLL1, NLK, SMOC2, CREB5, ACTA2, SLC8A3, TLL2, C10orf71, PLPP1, COL4A1, LEF1, HMCN1, IGFBP7, TRIM63, BIRC3, MS4A4A, SIGLEC1, ITGB6, TGFBR3, NRXN3, WDFY4, UGT8, TXNIP, PLIN2, CCBE1, NEB, IL33R, SLC11A1, CDH11, ANKRD37, TYMP, SPTB, STK32A, ALCAM, PLEKHH1, TNFAIP2, NEXN, ANLN, RETREG1, ST8SIA6, GRIA4, LMO3, CPA3, MYLK3, ANXA1, SRGN, BANK1, EMP1, CXCL1, CYP1B1, CDH6, TTN, UGCG, PTPRG, PPP1R3A, PDE3B, SHISA9, FABP3, ITGBL1, IRAK3, GPC6, LGMN, MB, NKAIN3, FBXL7, ALPL, CD44, OCA2, DNAJC6, DCT, HES1, SLC26A4, CKMT2, CACNA2D1, RHOH, CNDP1, ACTN2, VIT, MYH13, MITF, IFI44L, RIPOR2, TGM2, CLDN11, ALPK3, NKX6-2, USP53, CAVIN2, SLC16A12, THSD4, DAPK2, ADAMTSL3, RNF149, ZBTB7C, CNGB3, LAMC1, CD96, HIVEP3, DLEU7, GPAM, CHRM3, P2RX1, CCDC136, CRISPLD2, SLCO2A1, FCGR2A, IKZF1, TNFAIP3, FBXO32, PTPRQ, FGF13, KCNIP4, HEPN1, PPM1L, ATP8B4, LRP1B, CACNA2D3, MDGA2, CMKLR1, ROR1, FMN1, OLR1, CMYA5, ABLIM2, PRKCH, ATP1B3, GREB1L, ITGA10, MYOZ3, PLEK, RHEX, EMCN, KCNQ3, CFH, MX1, CACNB2, CPVL, PARP8, ALK, PRRX1, LAMB1, PTPRB, LMO7, PLXNC1, NR4A1, CLMP, CCN1, ADAMTS9, COL15A1, NOX4, HMGCS1, CP, MAN1A1, PAX5, UGDH, CCL2, ANO2, HERPUD1, AKAP12, NKG7, SYK, ZNF521, PLEKHA6, TRIM55, PECAM1, MLANA, EMILIN2, FKBP5, MYBPC1, CEMIP, MSR1, TYRP1, KIT, NCAM2, MS4A1, SELE, ITGA1, GNA14, ABCC5, RBFOX1, CHRNA7, C5AR1, VWF, RASD1, NMRK2, NR4A3, SHLD1, IGFBP4, ARHGAP24, MS4A4E, CNTNAP5, MYLK4, DCLK1, LMCD1, ATP1B4, BTG2, ESYT2, PELI1, DYSF, SPNS2, PAX8, TRDN, FBLN1, SYAP1, SLC6A13, STOM, LRRTM3, TENM2, SELENOP, ST18, SCD, PODN, CPM, KCNMB4, PARP14, MYL1, GPRIN3, PAPPA, ACTC1, TGFBI, MAOB, CDH19, TMEFF2, BLK, CCR3, FAM20A, SPP1, SLC38A1, NRROS, GADD45B, LIF, MGAT4C, EBF2, EMC10, KCNH5, TMTC1, ANKRD23, CEP85L, RYR2, LPAR1, CD163, PTPRE, PDZRN4, ICAM1, GNLY, SLC4A4, FGD2, PLCL1, PARM1, ABCA6, FLT1, RGCC, SLC8A1, CTH, ATP2A2, MYO18B, AOAH, PRF1, CLEC7A, SLIT2, ASB5, BEST1, TACC1, MLIP, EGFL7, CX3CL1, VEPH1, IL7, GALNTL6, PKD1L2, TAGLN, SLC9A9, KCNT2, EYA2, PRKCB, ACADL, OPCML, ATP10B, ADAMTSL1, STAC, ADGRF5, ALX4, POLR2F, CTSC, RALYL, MECOM, LPL, MYH2, UBASH3B, EBF3, RND3, ACKR3, PLP1, ENG, BCAS1, ITGAX, PNPLA3, CHSY3, IGFBP3, CSMD2, CR1, FCRL5, RUNX2, SKAP1, FYB2, SRPX, EPSTI1, SLC16A14, TBX15, ZBTB16, CD247, CNBD1, TRPM1, RYR3, GPR183, RPE65, ADGRL4, IRF8, DAB2, PLD5, SCN7A, HLA-DRB1, EGFLAM, CD48, GAS2, ITK, CXCL2, TRIM54, SYN3, CAMK4, TMEM144, MAFB, GRK5, LILRB5, PLCB4, CA4, EYA1, CXCL8, TACC2, DOCK4, MMRN1, NR4A2, EPHA7, DPYSL3, CDH13, ADH1B, PPARGC1A, ROBO2, TYR, SLC39A14, ID1, POU6F2, SGCD, AFAP1L1, ARHGAP6, ATP1A2, KY, NECAB1, BMP5, TRIM9, FCRL1, GRIK2, UNC5C, TPD52L1, MYRIP, SNED1, ADGRE2, COL6A3, LHFPL6, MYL11, B4GALNT3, BCO1, VSIG4, PLAC9, FAT1, CLIC4, POSTN, EBF1, TRABD2B, FILIP1L, TIMP3, MOG, ZNF331, COL1A1, PRUNE2, ALDH1A1, TP63, RGS1, LDB2, ERG, GUCY1A1, NMNAT3, LEPR, ERC2, PDLIM1, MYH11, SERPINE1, ZFPM2, KALRN, TRH, SYTL3, LRFN5, CD36, ABCB1, NRCAM, RBPMS, LDLRAD3, GBX1, PPP1R16B, NRP1, IL1RAPL1, CARD11, EPB41L3, SLC35F1, SLCO2B1, NTM, KCTD8, BNC2, ZNF385B, PIEZO2, SMYD1, ABCA8, CNOT6L, DGKG, FMO2, ESRRG, COL8A1, LMX1A, CD69, ART3, CTNNA2, KIRREL3, DMD, SLC24A3, NELL2, BMP6, MCTP1, EZR, SOD2, ERN1, GGT5, ASTN2, SLC12A1, SAT1, PAX3, TTR, NEDD4L, COL4A2, TMEM65, ATP10A, HLA-DRA, TNFRSF1B, LRRC7, NID1, ANTXR1, ABCA9, MYOF, ST6GALNAC5, GEN1, DLC1, LHFPL3, PPP1R3C, MYPN, COL1A2, RYR1, IGSF21, GRAMD1B, MYH15, PIK3R5, LAMA4, RUNDC3B, MSMO1, UPB1, NPNT, TCIM, FOS, TM4SF1, GPAT3, THEMIS, GALNT17, SLC2A3, KLRC1, RUNX1T1
Column: mmc2.xlsx-ST1H_sNucSeq_non_neuronal_cells-Unnamed_1
Caption: AMD (iAMD/AREDS3), and both types of advanced stages, GA and NEO AMD (Figure 1A; **Table S1**)  Table S1. Summary statistics, related to STAR Methods and Table 1

Genes (31): EXTL1, MLF1, TRPM4, C19orf73, FRZB, CD52, CRYBG2, PPCDC, GPRC5C, GSE1, LXN, TRIM63, SLC17A7, UBXN11, NCKAP1, BTBD17, LIN7B, RARRES1, CEP85, HRC, TEAD2, MAN2C1, DUSP19, SH3BGRL3, CD300E, MFSD1, TLE2, PDIK1L, DNAJC10, RPP25, GFM1
Column: mmc2.xlsx-ST1J_DMPs_peak_to_gene_corr-ST1J_Peak-to-gene_analysis_linking_gene_expression_to_ATAC_peaks_overlapping_Differentially_Methylated_Positions_DMPs_with_absolute_correlation_0_3
Caption: AMD (iAMD/AREDS3), and both types of advanced stages, GA and NEO AMD (Figure 1A; **Table S1**)  Table S1. Summary statistics, related to STAR Methods and Table 1

Genes (34): FZD3, LRP6, FRZB, TLE2, CELSR1, WLS, SOST, PRICKLE1, RYK, TCF3, FZD10, RNF146, NLK, SMURF2, RHOA, DKK2, WNT9A, RSPO4, VANGL1, TLE4, ZRANB1, RAC1, APC, NKD2, DVL2, DAAM1, DVL1, AXIN1, WNT11, DVL3, LGR4, SFRP5, SOSTDC1, WNT5B
Column: mmc2.xlsx-ST1K_WNT_pathway_genes_DE-ST1K_Differential_Expression_results_of_bulk_RNAseq_RPE_choroid_for_WNT_pathway_genes_with_FDR_5; mmc2.xlsx-ST1K_WNT_pathway_genes_DE-Unnamed_11
Caption: AMD (iAMD/AREDS3), and both types of advanced stages, GA and NEO AMD (Figure 1A; **Table S1**)  Table S1. Summary statistics, related to STAR Methods and Table 1

Genes (35): LRP6, WNT5B, TLE4, LGR4, WLS, WNT9A, PRICKLE1, CELSR1, DAAM1, RNF146, VANGL1, RHOA, RAC1, DVL1, DVL3, TLE2, SMURF2, FZD10, FRZB, DKK2, SOST, ID1, RYK, WNT11, AXIN1, APC, RSPO4, TCF3, FZD3, NLK, NKD2, SOSTDC1, DVL2, ZRANB1, SFRP5
Column: mmc2.xlsx-ST1K_WNT_pathway_genes_DE-Unnamed_10
Caption: AMD (iAMD/AREDS3), and both types of advanced stages, GA and NEO AMD (Figure 1A; **Table S1**)  Table S1. Summary statistics, related to STAR Methods and Table 1

Paper: PMC10300496 (part 2 of 2)
